Paper: PMC10978915
Source: Rummagene, which extracts columns of genes from supplementary tables. Genes are given as human symbols even where the study used another organism, and not in the table's order.

Column: 41598_2024_58094_MOESM2_ESM.xlsx-Sheet1-Unnamed_2
Genes (1247): METTL3 CIC SHANK2 BARD1 WDFY2 BCL11B POLR2G YJEFN3 TRIP12 EED PA2G4 UBE2A CYLD LMO3 ACVRL1 LDB1 FGF8 DNMT3B HCFC1 H2AX BMP2 CCNB1 HOXD10 RFC4 ENY2 RBM39 ERBB2 PTPN3 CAMK2G CPSF4 PTGES3 BTRC WAPL PPP2R5E UQCRQ FGFR3 BMP5 GRIA2 MVD ANK2 SETD5 RAI1 CYBB CSF2RA MRPL53 GDI1 SUPT6H CLCN4 HOXA7 STXBP1 STS BMI1 NFAT5 CDK8 RIC1 NFIX RPS4X VPS51 SMG6 MBTPS1 BMPR1B ARID2 SHMT1 NRXN3 EP400 NCF1 EHBP1 GEMIN5 HOXA5 TGFA PCNA ANKS1B SMC1A L1CAM DCN CITED2 ARX RPL10 KAT6A LONP1 LMX1B BCAS3 ENG DRD2 KXD1 TGIF1 TBX18 USP9X LEMD3 TBX3 CKAP5 EIF2S2 RFC3 EFNB1 IL6 PAX3 GNAI1 SEMA3A GATA3 ATXN2 PRP4K TNS1 TFRC LMNA CDKAL1 NPAS3 MAPK10 DPH1 CREB5 UNC45A DMAP1 PGK1 FGFR2 DDX55 JAK2 TCF20 SHANK3 MORF4L1 EFNA5 EIF4G1 WWOX MACF1 LRP5 GK PAFAH1B1 TOP3A FAM50A ANXA7 DGCR2 RBM10 ARHGEF9 RNASEH2A SMC3 CILK1 FOS SMARCA2 DNAJC17 CDKN2A ADGRL3 TRPS1 APOE PAX8 EBF3 SSRP1 IMMP2L EXOC4 NCAM1 GCH1 RAB1A ELOC NUP214 NOS3 EPHB3 EWSR1 SLC16A2 CHEK2 ZNF521 TKT MMD FRS2 LDLR PTCH1 ATP6V1B2 PPIL2 HJURP ELAVL2 MED27 PTGS2 SKP2 ASXL1 VCP COL1A2 HNRNPH3 SND1 RNGTT CXCR4 KDR RPS26 POLR1A FBLN1 GLI3 FASTKD5 HNRNPA2B1 INTS1 GPC6 SETD1A AFG2A BCL2L1 FARS2 COASY ISL1 NEUROD1 RBX1 HBEGF ZC4H2 UBE2L3 HNF1A SDC1 ACVR2A BAX FST KRT5 STK38 TGFB2 COL1A1 LPP EGF MTA2 HOXC8 TCF12 TRIM37 TBX5 MEIS2 ATP1A2 GLIS3 MITF SETD2 CADM1 ATP2C1 APP KAT2B RPS19 FBXO11 CHAF1B TGFB3 FN1 POU5F1 MYBBP1A TIA1 WDR75 PKM SEC61A1 AFF2 PSMA2 GMDS SMAD2 ZNF423 PCDH7 TOP1 MBD5 EFNB2 ROR2 MEN1 ID2 SRSF1 APOB PNPLA6 KCNMA1 SRF TNC ILK SNAP25 ATG4C NOL11 NRG1 DLX1 HDAC9 BMP7 CDH11 EGLN3 NAPA MAP2K4 RBMX2 PLCG1 GTF2B PEX1 BECN1 WNT5A RAD51B FLCN DMD MECP2 HMBS MYEF2 PCDH19 SAR1A CDKN1A PMP22 TPM1 EPHB2 BACE1 CHD4 CXCL12 TFAP2A CNR1 LSM5 PINK1 PPARA HIF1A CD44 AKT2 XIAP NSD1 KCNH2 SYT1 VPS13B CADM4 PRKG1 FOXO1 HSPA9 SMO GPHN DDX5 EFTUD2 ARCN1 CUL7 ABCC8 CDC42 KLF5 ENO1 SRP54 THOC5 MED1 PMS2 SAP130 HOXB6 CD40LG SNRPD2 CAT DFFB POLR2C OGT HOXA9 APPL1 TCERG1 NAA35 FH SKAP1 ARID1A FAM13B ELOVL4 MTREX APBB1 PTEN RFC2 SF1 EXT2 TOP2B SPOP BCL6 GAPDH PRKN MAK16 NAV2 FBN1 SATB2 KDM2A NCOR1 NSDHL PTHLH UQCRC2 BUB1B PCNX3 PURA ENO3 ESRRG WDR33 COG1 SIX3 LUC7L3 SFN EPHB1 FGF12 EDNRB NOTCH2 LRR1 CDAN1 PIK3R1 FXR1 PQBP1 EBP FOXC1 PCBP2 UBE2N ERBB4 CA2 HAT1 AKT1 PLEK SDHC DDX6 REV3L DYNLL1 MAP3K7 STAT1 SH3BP2 ALB TBCD SKAP2 TP73 RPL28 ZNF462 DECR1 OGA NEXMIF DLL1 ZFHX4 HDAC5 GON4L CDH2 NFKBIE UTP14A RNF135 ZEB2 PIK3R3 HAND2 MDN1 RAD51C CAV1 PAX9 GSK3B EPHA3 OPHN1 VPS13D TAOK1 CALB2 SDHAF2 VHL SOD2 KLF6 HOXA2 TERT STK11 EIF3A MEF2C PRPF8 CUL3 RNF113A MMP9 SALL4 XRCC5 CHRD PSMC3 PHF8 ZFPM2 POLA1 EIF4G2 FAF1 ILF2 SOD1 POLR2B RERE COL10A1 TGFB1 ICE1 PTPN23 PKD2 CD2AP SMC2 PIGA GADD45A MAP2 TGS1 DCC SMARCA4 POMC EGR3 HOXA3 VIM SNAPC3 MRPL44 ALPL PC TOB1 MAX PRL CDKN2C HDAC3 TOP2A EDN1 TBX1 BTBD9 TJP1 NUMB METTL16 CASP3 PHF6 ZNF536 PDCD4 TGFBR1 GTF2IRD1 MLLT3 MED26 PORCN APC SYNGAP1 PPP1R12A IDS CELF2 HS6ST3 ABCB7 COX11 TENM2 NFIB PITX2 TBX15 SEMA5A DYRK1A RUNX1 METAP2 PKD1 TAF1 DNMT3A NFRKB IARS1 HOXB5 ATG5 SLC9A6 PIK3CB CSNK1A1 STAT5B FNBP4 CNKSR2 DNM1L DICER1 CADPS2 STAT3 GATA4 DLL4 EP300 GEMIN4 VCL RAD51 NRXN1 CRKL CLTC HTATSF1 MYOC ESD H2BC21 ADAR RORA EXOSC6 TP53BP2 RYR1 PAX5 YWHAE TSC2 RACGAP1 ELP1 SYNCRIP SFRP2 FBXW7 LRBA NR4A2 SOX8 KCNQ1 SETBP1 ANGPT1 SMARCC1 RABGGTA RBPJ COCH CUL4B FLT1 ETV4 TRRAP FOXC2 STK25 NDC80 MMUT CFTR ALDH1A2 DMPK TFIP11 SRC PAX2 SMAD3 MARCHF7 DDX3X IKZF2 UBA3 HOXA10 PHIP TAF1C RAE1 ACD EGFR NTRK2 NFKBIA SIM1 SPRTN ABCD1 IKBKG MYCN QTMAN COPS3 MAPK8 EIF5A TSPO SP1 SCAP MYC GCK KRIT1 GRN SLC2A1 PRRX1 INHBE RICTOR BAG1 SF3B3 GPC3 ZIC2 RUNX2 FOXP1 H1-4 THRA CDC20 CDH1 HGS ERF HNRNPC TUBGCP2 CHD7 ATIC SYN1 NLRP3 RUVBL2 KPNB1 NIPBL CDK16 GLI2 CHUK ERBB3 CLCN5 TLE4 ZBTB20 CLINT1 LAMA2 CHAMP1 NXF1 TSR1 YY1 NAE1 GMPS ACTA2 PPP2R2A PDGFRB HDAC2 LMO4 COL5A1 GNAS NCOA2 TUBA1A DES WNK1 EIF3D CA10 RAC3 MNT HNRNPK RBBP7 QKI BAP1 ANTXR2 VEGFA KAT6B CDH13 SOX18 ATP7A GPS1 COL6A1 DLG2 BRD4 ASTN2 DSG1 WDR5 RPL14 RBM14 SST LAMP2 COG8 DTNA CDKL5 PHF21A HGF CCND2 KMT2A DCX PLK1 PTPN11 THOC2 POLE MAPK14 SOS1 BAG3 CRYAB SHH MTOR PRDM10 SMARCA5 SNW1 RAD21 HEMK2 ESPL1 CXXC1 PAX6 USP14 CHD8 TCOF1 KRAS NUP88 KIN RPL9 PTPRD FTSJ1 PLK4 CDC45 CNOT2 KAT5 MVK LRP1B MED13L NUP98 HOXB9 CALM1 GATA2 NKX3-1 PIK3CG MSX2 PPM1G PNN CRK GNL3 SH3GL1 PARP1 ERI3 NGF NHS KMT2D SMAD4 KMT2C LCOR STK3 TGFBI MRGBP RELN GCNT1 CFL2 H3-3B AHDC1 TAF9 VPS18 ANOS1 NUDT21 SLC49A4 ZBTB16 UBE2H RPS6KA3 NF1 CTCF TEAD1 CDT1 ZDHHC9 RPTOR IRS1 CLK2 FLNA RPS6KB1 NOTCH1 LIF ETV1 MSH6 SNRNP70 RBMS1 SGK1 LMX1A CCND1 PTCD1 FEN1 BRCA1 RARB MNX1 ZNF711 CADPS NRP2 AR SOCS1 SPRED1 HOXD9 MAGI2 GRIA3 MYH9 HSP90AA1 SP3 ADSL SF3B1 FUS TES HOXA6 REXO2 YWHAQ SLC40A1 NT5E SLC5A3 CDKN1B RAD50 DEK NFIA NGFR NR5A2 MKLN1 MSH2 TNRC6B NTN1 EEF2 CREB1 RAD51D NMT1 MED15 MPHOSPH10 GTF3C4 KDM5C UBA1 POU6F2 PRKAR1A ACTG1 ZHX2 DDX41 PDE4D ACACA AAGAB CHD2 KCNJ11 CBL SUPT3H MECOM IHH TP63 JAG1 MAD2L1 ACTL6A POLG2 MED18 SS18L2 CHM BLM PARD3B CENPT TBL1XR1 UBR5 COPA ROBO1 P2RY8 CHRDL1 RRM1 PTPN12 FYN IGF1R NBN UPF3B ADNP USP5 GRID2 FOXG1 NF2 DSP BMP4 MSN NRAS MBNL1 ELP3 RPAP1 THBS1 CDK5 FLG USP1 LSAMP MUTYH SERBP1 PIK3CA MSX1 BTK ZEB1 RANBP17 ETS1 LIG3 EGR1 ZMYND11 RPP40 BRF2 NR0B1 ZBTB18 BCL2 SPARC ANK3 OPA1 DYNC1H1 DKK1 PSMC6 NCAPD2 FOXM1 SUCLG1 JUN PPP2R1A CELF1 CD4 CNTNAP2 NR2F2 MMP2 FZD4 CHTF18 COL2A1 FGF2 DDB1 NRP1 CHL1 ACE LIG4 ST7 GLA FECH USP37 ATR PBX1 TWIST1 CDC5L ARID5B SRGAP3 KRI1 LSG1 PDGFB WT1 NLGN4X CASK OFD1 LARGE1 HIVEP2 CUL2 TUBGCP6 HIRA MED14 RASA1 CREBBP ESR1 PTPRG ZFHX3 HNRNPR FLI1 BUB3 ABCE1 FHIT TEF SMAD7 NTM RAPGEF4 SORCS3 E2F3 SERF2 TCF7L2 BMP6 KCNQ2 SIRT1 ATF3 BRCA2 MACROD2 HSPA4 CBFB GDNF MSI2 EHMT1 BMPR2 CALB1 TLN1 HAS2 EXT1 RANBP2 SF3B5 NAGLU TSC1 KIF4A PSEN1 COMT RP2 HOXA11 DPYD AXIN1 EDA ETV6 TNPO3 VDR FGF1 BTAF1 ASCL1 POLR3B GFRA1 HRAS RGP1 GRIK2 MLH1 RTN4R IQSEC2 LZTR1 DOLK APAF1 ELAVL1 HNF1B ELN CCN2 LHX9 SDHB EPHA7 ESS2 UNC5D TENM3 PHB2 ASH1L SCN5A LIMK1 ERC2 NR3C1 SKIC8 CDK4 TPX2 PBX3 MAPK3 SRRM2 CASR BRWD3 FRZB PTPRK PROX1 CDK14 AKAP6 TF CCN1 MED12 SF3B4 RNF220 THOC6 NCKAP1 IGBP1 UQCRC1 DACH1 TELO2 HOXC11 USF1 MDM2 BDNF LOX SYMPK POGZ DSG2 TLE1 WAC ATP6AP1 ENO2 GAD1 CREM TAGLN ALK GRM8 TGFBR2 WDR45 ARSL CTBP2 SATB1 OCRL GRB2 TCF4 DLG3 FGD1 EZH2 MTM1 MAPKAP1 NONO FIGN LETM1 SPTBN1 PPARG RBBP6 CTNNA1 ANAPC2 FTO MET PIAS1 AGO1 MAP2K5 RARS1 UBA2 CCNC KCNAB2 CSNK2A1 MCM6 MPPED2 PDHA1 HNF4A RARA NOM1 RPSA FGF13 CYP1B1 DENND1A ACVR1 BIRC5 BCL11A EPHA4 KCNQ4 MAPK9 ZC3H18 SLC35A2 CTNNB1 FBXL20 SIX1 LARS1 KLF12 NKX2-1 UBE2G1 NUTF2 COL3A1 COPS2 PRMT5 POLR1D GPKOW POLR1G ZNF317 SALL1 GCKR DLX5 COPS5 ATM CACNA1A JAZF1 TRIO EIF3J IRF1 FOXF1 SRRM1 RELA FGFR1 ETV5 TENM1 INSR TCF7 CNOT1 DDX54 RUNX1T1 EDNRA PIK3CD CALM3 GRIA4 UST GIGYF2 DIAPH2 SRCAP NCOA1 MAPK1 SLC6A8 SMAD5 WNT11 GATA6 ANKRD11 DUSP6 TP53 TEDC1 AVPR2 RRP12 SON SIN3A CTNNA2 CD34 RET MPZ NR3C2 TSPAN7 EYA1 ATF2 HOXD3 EXOC3 CCT2 HDAC8 NR2F1 PPP1CB HOXB4 RB1 PAK1 RAB39B ARID1B PSMD14 ABCA4 EBF1 RBFOX2 ORC3 OSGEP WNT3A CDK6 TOX RBBP4 LCK PPP3CB PPP1CC ROBO2 OTX2 FMR1 LRP6 BCOR SOX2 ARMC6 EIF2AK3 GLI1 KARS1 IDE ROCK1 ABCC6 LEF1 ADGRL2 DHX15 DCTN4 TIMM8A STAT5A AUTS2 LSM14A H2AC8 PPRC1 NAA15 AXIN2 SPAST HUWE1 HIC1 MEIS1 PSMD11 KMT2B NRF1 KIF11 COL4A5 CYP11A1 ARHGAP15 ATRX F8 PRKCA ARB2A ZPR1 RASSF1 IRF6 ABL1 NHERF1 KLF10 ACTB KLF4 KDM6A SOX9 CBX5 CAMTA1 MYB UROD ATP2A2

Column: 41598_2024_58094_MOESM3_ESM.xlsx-Sheet1-Unnamed_1
Genes (16): RRP9 SON ANK3 COL5A1 CIC IQSEC2 DHX37 TP53 CDK5R1 SMG6 CDK16 SMAD2 NUMB MNT MEIS2 KRAS
